Paper: PMC3931259
Gene lists read by software from the paper's tables and supplementary files (Rummagene). Names were converted to human gene symbols, whatever the organism studied; row order is not kept.

Column: v1.xml-Table_1-GENE_ID
Genes (27): ADAM10 ADAM17 ADAM9 AKT3 APH1A APH1B APP BACE1 BACE2 ENPEP FURIN GAPDH GSK3B MAPK1 MAPT MEP1B NCSTN NFKB1 PSEN1 PSEN2 PSENEN QPCT SIRT1 SIRT2 TNF TNFRSF1A TNFRSF1B

Column: v1.xml-Table_1-GENE_SHORT_NAME
Genes (24): ADAM10 ADAM17 ADAM9 AKT3 APH1A APH1B APP BACE1 BACE2 ENPEP FURIN GAPDH GSK3B MEP1B NCSTN NFKB1 PSEN1 PSEN2 QPCT SIRT1 SIRT2 TNF TNFRSF1A TNFRSF1B
